Gene lists read by software from the paper's tables and supplementary files (Rummagene). Names were converted to human gene symbols, whatever the organism studied; row order is not kept.

Genes (72): AFP, AK1, AOX1, APOLD1, ATF3, BAG3, CALR3, CHAC1, CHPF2, CIDEA, CLTB, COMP, CPEB1, CTH, DNAH10, DNAH2, DNMT3L, DYNC1I1, FAM219A, FBXO2, FZD9, GABARAPL1, GDF15, GSR, HSPB1, HSPB8, IER3, IL6, IMPACT, KCNAB3, KIF1A, MAFF, MAP1A, MAP1B, MAPRE3, ME1, MLKL, MLLT11, MMP19, MOCOS, NAPB, NOL3, NSFL1C, NUPR1, OSGIN1, PALM3, PFN2, PLK3, PRDX1, PROCR, PSMC6, PSMD1, RAB39B, RNF183, RNF207, RNF24, RUSC2, SLC67A1, SPEG, SQSTM1, SRXN1, STMN4, SUMF2, TEX19, TRIB3, TRIM6, UBC, UBR3, UCHL1, UFD1, ZFAND2A, ZFAND5
Column: 13075_2017_1397_MOESM1_ESM.xlsx-IPA-Additional_file_1_Significantly_upregulated_and_downregulated_genes_in_spleen_by_bortezomib_or_cyclophosphamide_treatment_relative_to_control_mice
Caption: analysis. Six hours after Bz or Cyc treatment, 74 genes with >2-fold increase and **1**  is a table presenting significantly upregulated and downregulated genes in spleens of Bz-treated and Cyc-treated mice. Six hours after injection of 14-week-old MRL/lpr mice with vehicle (control, n = 4), Bz (n = 4), or Cyc (n = 3), mRNA of spleens was analyzed with SurePrint G3 Mouse GE 8 × 60 K Microarray (Agilent Technologies). Compared with control mice, significantly increased (>2-fold) and decreased (<0.5-fold) genes were extracted using Gene Spring software applying a modified t test. (XLSX 24 kb)

Genes (95): ABCA9, ACKR5, ADCY1, ADGRV1, AJM1, ANKRD2, ANO1, ARVCF, BMP4, C1QTNF2, CALML4, CAMK2N1, CASQ2, CAV2, CC2D2A, CHP2, CHRNA6, CLEC1A, CMA1, COXFA4L2, CRACR2B, CRB2, CRISPLD1, CRPPA, CXADR, CYP21A2, DAAM2, DEPTOR, DEUP1, DNAH6, DNER, DUSP26, EDNRA, ENHO, FAM167B, FAM171A1, FGFR4, FRMD3, FZD2, GALNT15, GASK1B, GDF10, GDF6, GJA5, HSPA12B, HSPB2, ID4, KAZALD1, KHDRBS3, KIF26A, KLHL13, LDB2, LMCD1, LRRN1, LRRN4, MEGF6, MFAP2, MYH2, NFIA, NR2F1, NREP, PABPC4L, PCDH12, PCDH18, PCOLCE, PITPNM3, PKNOX2, PLA2G2F, PLCD3, PODN, PPP1R3C, PPP2R2B, PROX1, PRRX2, PTH1R, PTPRB, PXDN, REM1, RTN4RL1, SERTAD4, SHISA6, SIX2, SLC27A3, SLC29A4, SLC30A2, SMARCA1, SMARCD3, SPON2, THSD1, TMEM200A, TMEM255B, TMEM35A, TPPP, ZNF462, ZNF521
Column: 13075_2017_1397_MOESM1_ESM.xlsx-IPA-Unnamed_4

Genes (28): AMER3, ARHGAP19, ASIC3, AURKB, CCDC169, CCNE2, CCSER1, CDK1, CEACAM20, CIITA, ELAVL4, EPB41L4B, FBXO17, FSD1L, GLRX2, IDO1, LIPC, LRRC2, LRRC72, NPHP3, NRSN2, NXF3, OGDH, PPP1R27, RNF130, SMYD1, SPRY4, ST6GALNAC1
Column: 13075_2017_1397_MOESM1_ESM.xlsx-IPA-Unnamed_8

Paper: PMC5553803
